Paper: PMC7916339
Source: Rummagene, which extracts columns of genes from supplementary tables. Genes are given as human symbols even where the study used another organism, and not in the table's order.

Column: animals-11-00468.nxml--Ensemble
Caption: ARS1 goat annotation was used. A pair of primers specific for each target gene (**Table 2**)  Primers used for real-time qPCR and the mean PCR efficiency for each gene as calculated by LinRegPCR software [37]ENSG00000167984ENSG00000136869ENSG00000109320ENSG00000172936ENSG00000100030ENSG00000115008ENSG00000125538ENSG00000232810ENSG00000226979ENSG00000109471ENSG00000136244ENSG00000168610ENSG00000127666ENSG00000126456ENSG00000111537ENSG00000131323ENSG00000128604ENSG00000271503ENSG00000169429ENSG00000161921ENSG00000100292ENSG00000136634ENSG00000130522ENSG00000213341ENSG00000111640ENSG00000164924
Genes (26): CCL5 CHUK CXCL16 CXCL8 GAPDH HMOX1 IFNG IL10 IL1A IL1B IL2 IL6 IRF3 IRF5 JUND LTA MAPK1 MYD88 NFKB1 NLRC3 STAT3 TICAM1 TLR4 TNF TRAF3 YWHAZ
